Paper: PMC6333318
Gene lists read by software from the paper's tables and supplementary files (Rummagene). Names were converted to human gene symbols, whatever the organism studied; row order is not kept.

Column: dddt-13-291.nxml--Gene
Caption: MDM4 amplification, EGFR aberrations, or DNMT3A alterations. The genomic alterations found are reported in **Table 1**  Summary of NGS-revealed gene mutationsKRASKMT2DMDM2SPENNOTCH2ARMUTYHDDR2TCF7L2PTPN11IDH2IGF1RPLCG2AXIN2SMARCA4LRP1BCASP8BAP1EPHA5TET2INPP4BFAT1PDGFRBARID1BETV1MAGI2KMT2CKAT6APREX2GID4SOX10
Genes (31): AR ARID1B AXIN2 BAP1 CASP8 DDR2 EPHA5 ETV1 FAT1 GID4 IDH2 IGF1R INPP4B KAT6A KMT2C KMT2D KRAS LRP1B MAGI2 MDM2 MUTYH NOTCH2 PDGFRB PLCG2 PREX2 PTPN11 SMARCA4 SOX10 SPEN TCF7L2 TET2
